Gene lists read by software from the paper's tables and supplementary files (Rummagene). Names were converted to human gene symbols, whatever the organism studied; row order is not kept.

Genes (22): CASP3, SERPINE1, MYC, RB1, CTNNB1, MAPK3, MET, PPARA, MAPK8, VCAM1, ACHE, ABCB1, NOS3, MTOR, TGFB1, HMGCR, CREB1, ACE, MAPK1, MAPK14, MMP2, SIRT1
Column: ECAM2022-1112394.nxml--Protein_name
Caption: for further verification due to its great binding affinity with Sal B (−12.8 kcal/mol, **Table 2**)  Binding affinity between Sal B and proteinsEDN1SHC1MMP1NR1I2AKR1B1EIF4EBP1HSPA5ATF4PHBSMAD3ATF2AIFM1BMP7EIF2AK3PPIASIK2VLDLRPRMT1TAGLN2CDH5ERP29

Genes (21): SHC1, SMAD3, AIFM1, VLDLR, PHB1, ATF4, ERP29, AKR1B1, EIF4EBP1, SIK2, EDN1, ATF2, PPIA, EIF2AK3, PRMT1, MMP1, BMP7, CDH5, TAGLN2, NR1I2, HSPA5
Column: ECAM2022-1112394.nxml--Protein_name_1

Paper: PMC9155924
